Gene lists read by software from the paper's tables and supplementary files (Rummagene). Names were converted to human gene symbols, whatever the organism studied; row order is not kept.

Genes (10): JAK2 HSP90AA1 AKT1 HIF1A EGFR MMP9 CASP3 SRC ESR1 STAT3
Column: 12866_2024_Article_3560.nxml-Table_1-Target

Paper: PMC11529160
